Gene lists read by software from the paper's tables and supplementary files (Rummagene). Names were converted to human gene symbols, whatever the organism studied; row order is not kept.

Genes (26): AKR1C1 ALDH1A3 ASAH1 ASNS BPIFB1 CYP1A1 CYP1B1 DDIT4 DEFB1 DHRS3 GADD45A GDF15 GPX2 IFNGR1 LTO1 MARCKS MTHFD2 MXRA5 PTGR1 SLC7A5 SQSTM1 TRIB3 TRIM16 TSC22D3 WARS1 YARS1
Column: ijmsv05p0189.nxml--Unnamed_1
Caption: MCF-7 cells treated for 48 hours with medium supplemented with Lugol's Iodine solution to **1**  MCF7 cells were treated with Lugol's iodine solution or vehicle alone for 48 hr (see Methods and Materials for details). RNA was isolated and subjected to Microarray Analysis (see Methods and Materials for details). 29 genes were upregulated ≥ 2.0-fold (A) and 14 genes were down regulated ≥ 2.0-fold (B) in response to treatment. Genes were than clustered into functional categories using the DAVID Bioinformatics Database Gene Functional Classification Tool (NIAID/NIH). The fold change in expression is relative to control cells. Bold genes were verified by qRT-PCR (Figure 2)Fold ChangeASNSGADD45ACYP1B1AKR1C1CYP1A1SQSTM1TSC22D3DDIT4ALDH1A3ASAH1WARSGARSYARSTRIB3DEFB1C20orf114DHRS3GPX2MTHFD2SLC7A5GDF15IFNGR1MARCKSLOC86026ORAOV1TRIM16MXRA5LOC144501LTB4DH

Paper: PMC2452979
